Source: Rummagene, which extracts columns of genes from supplementary tables. Genes are given as human symbols even where the study used another organism, and not in the table's order.

Genes (40): CDKN1B, STAT6, CCND1, ARID1A, KLF2, CREBBP, BCL2, MAP2K1, SF3B1, CXCR4, TNFRSF14, PTPRD, SPEN, NFKBIE, NOTCH2, EGR2, KMT2C, EZH2, RRAGC, STAT3, MYD88, MEF2B, CARD11, CDKN2A, KRAS, TP53, EP300, TERT, ATM, BIRC3, TNFAIP3, SOCS1, KMT2D, NRAS, NOTCH1, BRAF, CD79B, RPS15, ID3, NSD2
Column: JOIM-292-221.nxml-Table_1-Gene

Genes (33): STAT6, STAT3, ARID1A, EP300, CXCR4, TNFRSF14, NOTCH2, BCL2, CD79B, CARD11, EZH2, B2M, TCF3, JAK1, NFKBIE, TP53, IL4R, ATM, NRAS, CREBBP, TNFAIP3, SPEN, NOTCH1, MYC, KRAS, PTPN1, ID3, KLF2, TET2, ZNF217, MYD88, SOCS1, KMT2D
Column: JOIM-292-221.nxml-Table_2-Gene

Paper: PMC11497354
